Paper: PMC11346770
Source: Rummagene, which extracts columns of genes from supplementary tables. Genes are given as human symbols even where the study used another organism, and not in the table's order.

Column: btae506_supplementary_data.pdf-0-Simulation
Genes (5): C2 C3 C4A C5 C6
